Paper: PMC3118218
Gene lists read by software from the paper's tables and supplementary files (Rummagene). Names were converted to human gene symbols, whatever the organism studied; row order is not kept.

Column: 1471-2164-12-277.nxml--Gene_Symbol
Caption: To gain insight into the potential functional role of tgu-miR-2954-**3**  Song-regulated targets of tgu-miR-2954-3pELAVL2LINGO2TLK2BTG1CHD2XP_002196848.1NEGR1HMGB1
Genes (7): TLK2, HMGB1, LINGO2, NEGR1, CHD2, ELAVL2, BTG1
